Gene lists read by software from the paper's tables and supplementary files (Rummagene). Names were converted to human gene symbols, whatever the organism studied; row order is not kept.

Genes (14): ASCL1, DACH1, FOXA2, HES5, HOXA2, IRX3, LIX1, LMO3, NR2F1, PAX3, PAX6, PLAGL1, SOX1, SOX2
Column: 441_2020_3249_MOESM1_ESM.docx-2-Stemness
Caption: After incubation with the primary antibodies (Supplementary Table **2**)  (DOCX 25 kb)

Genes (28): BCL11A, CACNA2D2, CALB2, CD274, CELF4, CLSTN2, DLX1, DPYSL5, DYNC1I1, EBF3, FOSL2, ISLR2, L1CAM, NHLH2, NPAS4, NPY, NXPH4, RELN, RGMB, SLC17A6, SLC32A1, SST, STMN2, SYNGR3, SYT4, TMEM130, VGF, VSTM2L
Column: 441_2020_3249_MOESM1_ESM.docx-2-Neuronal
Caption: After incubation with the primary antibodies (Supplementary Table **2**)  (DOCX 25 kb)

Genes (21): ALDH1A1, APP, BEX5, CAMK2N1, DDC, EN1, ERBB4, FOXA2, GPC2, GRIA3, KCNJ6, LMX1B, NPY1R, NR4A2, NTM, PBX1, PCDH10, PDZRN4, SLC10A4, TH, TMCC3
Column: 441_2020_3249_MOESM1_ESM.docx-2-Dopaminergic
Caption: After incubation with the primary antibodies (Supplementary Table **2**)  (DOCX 25 kb)

Genes (19): GLS, GLS2, GRIA1, GRIA2, GRIA3, GRIA4, GRIN1, GRIN2A, GRIN2B, GRIN2C, GRIN2D, GRIN3A, GRIN3B, GRINA, SLC17A6, SLC17A7, SLC1A1, SLC1A2, SLC1A3
Column: 441_2020_3249_MOESM1_ESM.docx-2-Glutamatergic
Caption: After incubation with the primary antibodies (Supplementary Table **2**)  (DOCX 25 kb)

Genes (6): ABAT, GABARAP, GABARAPL1, GABARAPL2, GAD1, GAD2
Column: 441_2020_3249_MOESM1_ESM.docx-2-GABAergic
Caption: After incubation with the primary antibodies (Supplementary Table **2**)  (DOCX 25 kb)

Genes (20): FEV, HTR1D, HTR1E, HTR1F, HTR2A, HTR2B, HTR2C, HTR3A, HTR3B, HTR3D, HTR4, HTR5A, HTRA1, HTRA2, HTRA3, HTRA4, SLC18A2, SLC6A4, TPH1, TPH2
Column: 441_2020_3249_MOESM1_ESM.docx-2-Serotonergic
Caption: After incubation with the primary antibodies (Supplementary Table **2**)  (DOCX 25 kb)

Paper: PMC7683480
